Paper: PMC5109294 (part 2 of 2)
Source: Rummagene, which extracts columns of genes from supplementary tables. Genes are given as human symbols even where the study used another organism, and not in the table's order.

Column: celldisc201641-s6.xls-Down_0_67P_0_05-ID; celldisc201641-s6.xls-Down_0_67P_0_05-Approved_symbol
Caption: Click here for additional data file
Genes (242): A2ML1 ABCC6 ACER3 ADAMTS1 ADAMTS5 AGBL3 AGMAT AGR2 AHNAK AKR1C1 AKR1C2 AKR1C3 APCDD1 APOL4 ARG2 ARHGAP29 ARHGAP6 ARID5B ARL4A ASZ1 ATP11A ATP1B1 ATP8A1 AZGP1 B3GNT6 BASP1 BCAS1 BCHE BIRC3 BMP6 BRDT BST2 C6orf118 CAB39L CALD1 CAP2 CAPN5 CC2D2B CD177 CD274 CDH18 CDK17 CDKN2B CELF5 CLDN11 CLMN CMAS CNTN3 COLEC12 COLQ CP CSMD1 CYP39A1 CYP4B1 CYREN CYRIA DAB1 DACH1 DAPK1 DEFB132 DENND1B DNAH8 DNASE2B DOCK10 DSC1 DSEL EDA EFNB2 ENDOD1 EPHA6 EPHB1 EXPH5 FAM135A FAT1 FGFRL1 FIGN FLRT2 FOS FRAS1 FZD4 GAB3 GASK1B GCLC GCNT2 GNAI1 GNAO1 GPC6 GPR137C GPR158 GRIA3 HERC3 HOXB5 HS6ST2 HSPB8 ID1 ID2 ID3 IFI44 IFI6 IFIT1 IFIT2 IGF2R IL1R1 IL32 INPP4B IYD JAG1 JAK2 JDP2 KCNMA1 KIF5C KLF8 KLHL1 KNG1 KRTAP5-9 LCN2 LCP1 LHX9 LIPH LTN1 LUZP2 MAF MAGEA10 MAN1A1 MANEA MAP2 MAPK10 MATN2 MB21D2 MBNL2 MID1 MYCBP2 MYH7B MYO7A NCAM1 NFIB NLRP4 NOSTRIN NRG3 NRXN1 NUTM2A OSR2 P2RX2 PCDH15 PCDHB13 PCDHB14 PCDHGA4 PCDHGA5 PCDHGB2 PCDHGB3 PCLO PCSK5 PDE10A PDLIM5 PIK3IP1 PKIA PLA2G4E PLD1 PLEKHH1 PPARG PRR15L PTCH1 PTGFR PYROXD2 QSOX1 RAB27B RAB3B RAI2 RAMP1 RDH12 RET RFPL4A RGPD3 RGS2 RHOU RIPOR2 RLN1 RLN2 RND3 RNF144B RPGRIP1 S100A10 SAMD5 SAMD9 SDK2 SEC31B SEMA3C SEMA6D SERPINI1 SFXN5 SHC4 SI SLC22A23 SLC25A18 SLC30A4 SLC44A3 SLC4A4 SLC6A19 SLC9A7 SLITRK3 SNAP91 SOD3 SPDYE8 SPON2 SRGAP3 SRPX2 ST8SIA1 STON2 SUSD2 SYDE2 SYT2 TENM2 THBD THBS1 THSD4 TMEM140 TMEM144 TNFRSF12A TNFRSF21 TNFSF15 TNIK TRPM3 TTR TYRP1 UBE2E3 UBE2QL1 UGT2B17 UNC80 USP43 UTRN VIPR2 VPS13A WNK3 ZC3H12A ZDHHC14 ZFHX2 ZIC2 ZNF208 ZNF676 ZNF844 ZNF860 ZSCAN4

Column: celldisc201641-s6.xls-Down_0_67P_0_05-HGNC_ID
Caption: Click here for additional data file
Genes (242): A2ML1 ABCC6 ACER3 ADAMTS1 ADAMTS5 AGBL3 AGMAT AGR2 AHNAK AKR1C1 AKR1C2 AKR1C3 APCDD1 APOL4 ARG2 ARHGAP29 ARHGAP6 ARID5B ARL4A ASZ1 ATP11A ATP1B1 ATP8A1 AZGP1 B3GNT6 BASP1 BCAS1 BCHE BIRC3 BMP6 BRDT BST2 C6orf118 CAB39L CALD1 CAP2 CAPN5 CD177 CD274 CDH18 CDK17 CDKN2B CELF5 CLDN11 CLMN CMAS CNTN3 COLEC12 COLQ CP CSMD1 CYP39A1 CYP4B1 CYREN CYRIA DAB1 DACH1 DAPK1 DEFB132 DENND1B DNAH8 DNASE2B DOCK10 DSC1 DSEL EDA EFNB2 ENDOD1 EPHA6 EPHB1 EXPH5 FAM135A FAT1 FGFRL1 FIGN FLRT2 FOS FRAS1 FZD4 GAB3 GASK1B GCLC GCNT2 GNAI1 GNAO1 GPC6 GPR137C GPR158 GRIA3 HERC3 HOXB5 HS6ST2 HSPB8 ID1 ID2 ID3 IFI44 IFI6 IFIT1 IFIT2 IGF2R IL1R1 IL32 INPP4B IYD JAG1 JAK2 JDP2 KCNMA1 KIF5C KLF8 KLHL1 KNG1 KRTAP5-9 LCN2 LCP1 LHX9 LIPH LTN1 LUZP2 MAF MAGEA10 MAN1A1 MANEA MAP2 MAPK10 MATN2 MB21D2 MBNL2 MID1 MYCBP2 MYH7B MYO7A NCAM1 NFIB NLRP4 NOSTRIN NRG3 NRXN1 NUTM2A OSR2 P2RX2 PCDH15 PCDHB13 PCDHB14 PCDHGA4 PCDHGA5 PCDHGB2 PCDHGB3 PCLO PCSK5 PDE10A PDLIM5 PIK3IP1 PKIA PLA2G4E PLD1 PLEKHH1 PPARG PRR15L PTCH1 PTGFR PYROXD2 QSOX1 RAB27B RAB3B RAI2 RAMP1 RDH12 RET RFPL4A RGPD3 RGS2 RHOU RIPOR2 RLN1 RLN2 RND3 RNF144B RPGRIP1 S100A10 SAMD5 SAMD9 SDK2 SEC31B SEMA3C SEMA6D SERPINI1 SFXN5 SHC4 SI SLC22A23 SLC25A18 SLC30A4 SLC44A3 SLC4A4 SLC6A19 SLC9A7 SLITRK3 SNAP91 SOD3 SPDYE8 SPON2 SRGAP3 SRPX2 ST8SIA1 STON2 STYXL2 SUSD2 SYDE2 SYT2 TENM2 THBD THBS1 THSD4 TMEM140 TMEM144 TNFRSF12A TNFRSF21 TNFSF15 TNIK TRPM3 TTR TYRP1 UBE2E3 UBE2QL1 UGT2B17 UNC80 USP43 UTRN VIPR2 VPS13A WNK3 ZC3H12A ZDHHC14 ZFHX2 ZIC2 ZNF208 ZNF676 ZNF844 ZNF860 ZSCAN4

Column: celldisc201641-s3.xls-NANOGP8_DEGs-Unnamed_9
Caption: Click here for additional data file
Genes (185): ABI3BP AHNAK AMELX ANGPTL4 ANKRD29 ANKRD37 ANO5 ARHGAP20 ARL13A ASAH2B ASTN2 BHLHE40 BMP6 C1QTNF7 C1orf116 C3orf80 CA9 CACNA1I CAMK2N1 CARTPT CCDC141 CCDC80 CCDC83 CDH26 CDHR3 CHPT1 CHRNA2 CHST2 CNGB3 CPEB3 CST7 CTAGE4 CTRL CYRIA DAB1 DAPK1 DGKH DPP4 DSC1 DSEL EFHC2 EPHA6 FAM110B FAM131C FAM177B FAM20A FAM3B FAXDC2 FBXO48 FHL1 FIGN FIGNL2 FNDC1 FOS FOSL2 FOXF2 FRY FYN GBP2 GCNT1 GCNT3 GCNT7 GLT1D1 GNAI1 GNB3 GPR158 GPR3 GREB1 GXYLT2 HERC3 HHEX HLX HMGCS2 HMX1 HOXC9 HPCAL4 HS3ST1 IGF1 IGF2R IGSF11 INPP4B JAG1 KCNN2 KIAA0825 KLK2 KLK3 LAMA3 LAMP3 LMO3 LRATD1 LRRC31 MAP2 MAPK10 MEI1 MET MYBPC1 MYH15 MYLK MYO1B NANOG NAP1L5 NEDD9 NEFH NEFL NKX3-1 NPC1 NPPC NR2F1 NR3C1 NTNG1 NUTM2D OR2D2 OR8D1 PALMD PCDH19 PDGFC PEAK1 PILRA PLCH1 PLD1 PLEKHH1 PLN PMEPA1 PPM1L PROCR PTAFR RANBP3L RASD1 RASSF3 RDH11 RDX RGS22 RGS5 RND3 S1PR3 SCNN1D SCNN1G SCUBE2 SDK2 SEMA6D SFRP1 SH2B2 SH3BGRL SLC22A3 SLC2A10 SLC30A4 SLC38A4 SLC45A3 SLC4A4 SLC4A8 SLC6A12 SLC6A6 SPIC SPMAP2L SPNS2 SPON2 STON1 STPG3 STX19 SV2C SYTL2 TAOK3 TAS2R31 TBPL1 TECPR1 THAP2 THRB TLR2 TM4SF1 TMC5 TMEM121B TMEM150C TMPRSS2 TMTC1 TMTC2 TNIK TOX3 UGT2B7 UTRN UTS2 ZNF135 ZNF319 ZNF486 ZNF626 ZNF697

Column: celldisc201641-s3.xls-NANOGP8_DEGs-Unnamed_10
Caption: Click here for additional data file
Genes (184): ABI3BP AHNAK AMELX ANGPTL4 ANKRD29 ANKRD37 ANO5 ARHGAP20 ARL13A ASAH2B ASTN2 BMP6 C1QTNF7 C1orf116 C3orf80 CA9 CACNA1I CAMK2N1 CARTPT CCDC141 CCDC80 CCDC83 CDH26 CDHR3 CHPT1 CHRNA2 CHST2 CNGB3 CPEB3 CST7 CTAGE4 CTRL CYRIA DAB1 DAPK1 DGKH DPP4 DSC1 DSEL EFHC2 EPHA6 FAM110B FAM131C FAM177B FAM20A FAM3B FAXDC2 FBXO48 FHL1 FIGN FIGNL2 FNDC1 FOS FOSL2 FOXF2 FRY FYN GBP2 GCNT1 GCNT3 GCNT7 GLT1D1 GNAI1 GNB3 GPR158 GPR3 GREB1 GXYLT2 HERC3 HHEX HLX HMGCS2 HMX1 HOXC9 HPCAL4 HS3ST1 IGF1 IGF2R IGSF11 INPP4B JAG1 KCNN2 KIAA0825 KLK2 KLK3 LAMA3 LAMP3 LMO3 LRATD1 LRRC31 MAP2 MAPK10 MEI1 MET MYBPC1 MYH15 MYLK MYO1B NANOG NAP1L5 NEDD9 NEFH NEFL NKX3-1 NPC1 NPPC NR2F1 NR3C1 NTNG1 NUTM2D OR2D2 OR8D1 PALMD PCDH19 PDGFC PEAK1 PILRA PLCH1 PLD1 PLEKHH1 PLN PMEPA1 PPM1L PROCR PTAFR RANBP3L RASD1 RASSF3 RDH11 RDX RGS22 RGS5 RND3 S1PR3 SCNN1D SCNN1G SCUBE2 SDK2 SEMA6D SFRP1 SH2B2 SH3BGRL SLC22A3 SLC2A10 SLC30A4 SLC38A4 SLC45A3 SLC4A4 SLC4A8 SLC6A12 SLC6A6 SPIC SPMAP2L SPNS2 SPON2 STON1 STPG3 STX19 SV2C SYTL2 TAOK3 TAS2R31 TBPL1 TECPR1 THAP2 THRB TLR2 TM4SF1 TMC5 TMEM121B TMEM150C TMPRSS2 TMTC1 TMTC2 TNIK TOX3 UGT2B7 UTRN UTS2 ZNF135 ZNF319 ZNF486 ZNF626 ZNF697

Column: celldisc201641-s3.xls-NANOG1_DEGs-Unnamed_9
Caption: Click here for additional data file
Genes (325): AADAT ABCA12 ABCA4 ACKR4 ACP3 ACP4 ACR ACSL3 ADAM20 ADAMTS1 ADGRA2 ADGRG6 AEBP1 AFF3 AHNAK AIDA AMHR2 ANKRD29 ANO5 APBB2 ARG2 ARGFX ARHGAP28 ARHGAP6 ARL13A ARMH1 ARSG ASB14 ASRGL1 BCHE BCL2L14 BDH2 BHLHE40 BMP6 BRDT BTBD8 BTN3A2 C1QTNF7 C1orf116 C2orf72 C3orf80 CAB39L CAMK2N1 CARTPT CBLN2 CC2D2B CCDC141 CCDC80 CD274 CENPV CERK CHPT1 CHRNA2 CHST2 CMTM2 CNGB3 CNKSR3 CNTN2 COL16A1 CPEB3 CTTNBP2 CTXN1 CXCL12 CYRIA DAB1 DAPK2 DDC DDR2 DEFB132 DGKH DNAJC12 DOCK8 DPP4 DSC1 DSEL EFCAB12 EFHC2 EIF1B ELOVL7 ENDOD1 ENDOV ENHO ENPP3 EPHA2 EPHA6 EVI2B F2RL2 F5 FAM110B FAM131C FAM177B FAM222A FAXDC2 FGF13 FHL1 FIGN FILIP1L FITM1 FKBP5 FLRT2 FNDC1 FOS FOSL2 FOXC1 FOXF2 FRY FXYD6 FYN GCNT1 GCNT3 GFRAL GHRHR GLIPR1 GLT1D1 GLT8D2 GNAI1 GNRH1 GPR135 GPR158 GPR52 GREB1 GRIP1 GRPR GSG1 GUCY1A2 GXYLT2 HEG1 HERC3 HHEX HLF HLX HMGCS2 HOXC9 HOXD8 HS3ST1 HVCN1 IFITM10 IGF1 IGF2R IGFBP3 IL1RAPL1 IL1RN INPP4B IQGAP2 ITIH5 JAG1 KCNN2 KIF13B KLHDC7B KLHL32 KLK2 KLK3 KLRD1 LAG3 LAMA3 LANCL3 LCP1 LFNG LNP1 LRIG1 LRRC31 LRRIQ4 LRRTM2 LUZP2 MAPK10 MCTP2 MET MMP16 MPC2 MT1F MT1G MT1X MYBPC1 MYLK MYO1B NAALADL2 NANOG NAP1L5 NCAM2 NEDD9 NETO1 NKX3-1 NPC1 NPPC NPY1R NR2F1 NR3C1 NRXN2 NTN4 NUDT8 NUP210L NUTM2D NWD1 OR2B6 OSBPL10 PALMD PBX3 PCDH15 PDE10A PDE1A PDE7B PDGFC PDZD2 PEAK1 PEG3 PGBD1 PIK3AP1 PIWIL2 PKHD1L1 PLA2G2A PLCH1 PLD1 PLEKHH1 PLN PLSCR1 PMEPA1 PPARGC1A PPFIBP2 PPM1L PRLR PROCR PRSS3 PTPRR RAB27B RAB3B RAB6C RANBP3L RAPGEF4 RARB RASSF3 RDH11 RDX RGS22 RGS5 RHOBTB3 RLN1 RND3 RPP25 S100A14 S1PR3 SCNN1D SCNN1G SCUBE2 SEC31B SEMA6D SERPIND1 SFRP1 SGK1 SH2B2 SH3TC2 SLC10A1 SLC22A1 SLC22A3 SLC2A10 SLC30A4 SLC45A3 SLC4A4 SNAP91 SORBS2 SPAG4 SPIC SPON2 SRGAP3 ST6GALNAC1 ST6GALNAC4 STON1 STPG3 SYCP3 SYTL2 SYTL4 TAOK3 TAS2R19 TAS2R5 TBC1D4 TBPL1 TBX10 TDRD1 TENM1 TERT TEX15 THRB TIMP3 TIPE2 TLR2 TM4SF1 TM7SF2 TMC5 TMEM108 TMEM121B TMEM139 TMPRSS2 TMTC1 TMTC2 TNFAIP8 TNFRSF19 TNFSF14 TNIK TOX3 TRAF3IP3 TRPM8 TSLP TSPAN3 TTN UBAP1L UBE2E3 UGT2B11 UGT2B15 UGT2B17 UGT2B4 UGT2B7 UNC5B USP54 UTRN UTS2 VTA1 VWF WDR17 WDR97 WNT5A WSCD1 WWTR1 ZBTB16 ZMIZ1 ZNF135 ZNF697

Column: celldisc201641-s3.xls-NANOG1_DEGs-Unnamed_10
Caption: Click here for additional data file
Genes (325): AADAT ABCA12 ABCA4 ACKR4 ACP3 ACP4 ACR ACSL3 ADAM20 ADAMTS1 ADGRA2 ADGRG6 AEBP1 AFF3 AHNAK AIDA AMHR2 ANKRD29 ANO5 APBB2 ARG2 ARGFX ARHGAP28 ARHGAP6 ARL13A ARMH1 ARSG ASB14 ASRGL1 BCHE BCL2L14 BDH2 BMP6 BRDT BTBD8 BTN3A2 C1QTNF7 C1orf116 C2orf72 C3orf80 CAB39L CAMK2N1 CARTPT CBLN2 CC2D2B CCDC141 CCDC80 CD274 CENPV CERK CHPT1 CHRNA2 CHST2 CMTM2 CNGB3 CNKSR3 CNTN2 COL16A1 CPEB3 CRYBG1 CTTNBP2 CTXN1 CXCL12 CYRIA DAB1 DAPK2 DDC DDR2 DEFB132 DGKH DNAJC12 DOCK8 DPP4 DSC1 DSEL EFCAB12 EFHC2 EIF1B ELOVL7 ENDOD1 ENDOV ENHO ENPP3 EPHA2 EPHA6 EVI2B F2RL2 F5 FAM110B FAM131C FAM177B FAM222A FAXDC2 FGF13 FHL1 FIGN FILIP1L FITM1 FKBP5 FLRT2 FNDC1 FOS FOSL2 FOXC1 FOXF2 FRY FXYD6 FYN GCNT1 GCNT3 GFRAL GHRHR GLIPR1 GLT1D1 GLT8D2 GNAI1 GNRH1 GPR135 GPR158 GPR52 GREB1 GRIP1 GRPR GSG1 GUCY1A2 GXYLT2 HEG1 HERC3 HHEX HLF HLX HMGCS2 HOXC9 HOXD8 HS3ST1 HVCN1 IFITM10 IGF1 IGF2R IGFBP3 IL1RAPL1 IL1RN INPP4B IQGAP2 ITIH5 JAG1 KCNN2 KIF13B KLHDC7B KLHL32 KLK2 KLK3 KLRD1 LAG3 LAMA3 LANCL3 LCP1 LFNG LNP1 LRIG1 LRRC31 LRRIQ4 LRRTM2 LUZP2 MAPK10 MCTP2 MET MMP16 MPC2 MT1F MT1G MT1X MYBPC1 MYLK MYO1B NAALADL2 NANOG NAP1L5 NCAM2 NEDD9 NETO1 NKX3-1 NPC1 NPPC NPY1R NR2F1 NR3C1 NRXN2 NTN4 NUDT8 NUP210L NUTM2D NWD1 OR2B6 OSBPL10 PALMD PBX3 PCDH15 PDE10A PDE1A PDE7B PDGFC PDZD2 PEAK1 PEG3 PGBD1 PIK3AP1 PIWIL2 PKHD1L1 PLA2G2A PLCH1 PLD1 PLEKHH1 PLN PLSCR1 PMEPA1 PPARGC1A PPFIBP2 PPM1L PRLR PROCR PRSS3 PTPRR RAB27B RAB3B RAB6C RANBP3L RAPGEF4 RARB RASSF3 RDH11 RDX RGS22 RGS5 RHOBTB3 RLN1 RND3 RPP25 S100A14 S1PR3 SCNN1D SCNN1G SCUBE2 SEC31B SEMA6D SERPIND1 SFRP1 SGK1 SH2B2 SH3TC2 SLC10A1 SLC22A1 SLC22A3 SLC2A10 SLC30A4 SLC45A3 SLC4A4 SNAP91 SORBS2 SPAG4 SPIC SPON2 SRGAP3 ST6GALNAC1 ST6GALNAC4 STON1 STPG3 SYCP3 SYTL2 SYTL4 TAOK3 TAS2R19 TAS2R5 TBC1D4 TBPL1 TBX10 TDRD1 TENM1 TERT TEX15 THRB TIMP3 TIPE2 TLR2 TM4SF1 TM7SF2 TMC5 TMEM108 TMEM121B TMEM139 TMPRSS2 TMTC1 TMTC2 TNFAIP8 TNFRSF19 TNFSF14 TNIK TOX3 TRAF3IP3 TRPM8 TSLP TSPAN3 TTN UBAP1L UBE2E3 UGT2B11 UGT2B15 UGT2B17 UGT2B4 UGT2B7 UNC5B USP54 UTRN UTS2 VTA1 VWF WDR17 WDR97 WNT5A WSCD1 WWTR1 ZBTB16 ZMIZ1 ZNF135 ZNF697

Column: celldisc201641-s5.xls-Up1_5down0_67P0_05-Unnamed_9
Caption: Click here for additional data file
Genes (351): ABCC4 ABCG2 ACKR2 ACP3 ACR ADAM12 ADAM7 ADAMTS1 ADGRA2 AHNAK AHR AIFM2 AKR1C2 AMOTL1 AMY2B ANGPTL1 ANKRD29 APC2 APLN APOD ARAP2 ARHGAP20 ARHGAP28 ARID5B ASRGL1 ASZ1 ATP10B ATP13A4 ATP1B1 AXDND1 AXIN2 BASP1 BCAM BCHE BHMT2 BICDL1 BIN3 BMP6 BRDT C12orf56 C3orf80 C8B CACNA1G CADPS2 CAP2 CAPN5 CARTPT CATSPER3 CBY3 CCDC3 CCN1 CD200 CD274 CDCA7 CDH18 CDH26 CDK8 CDKN2B CENPP CHST2 CKLF CKMT1A CKMT1B CNGB3 COL10A1 COLEC12 CREB5 CSMD1 CYP3A5 CYREN CYRIA DAB1 DDAH2 DDC DEK DNAI1 DOCK10 DOK3 DOK7 DSEL DUSP9 E2F2 ECE2 EFHC2 EFNB2 EGF EIF1B EPHA6 EPHB1 ERAP2 EVI2A EVI2B FAM111B FAM13A FAM177B FAM3B FANCB FAXDC2 FERMT1 FGL2 FIGN FILIP1L FJX1 FN1 FOLR1 FRY FSD1 FSIP2 FZD4 GADD45G GAL GBP2 GCLC GCNT3 GDPD2 GFRAL GLIPR1L2 GLT1D1 GMNN GPR18 GPR19 GPR21 GREB1 GRIA3 GSG1 GUCY1A2 H2AC13 H2AC14 H2AC16 H2AC21 H3C1 H3C11 H3C12 H3C2 HASPIN HEG1 HERC3 HHEX HK2 HLX HOXA10 HOXD13 HPSE HS3ST1 IGF1R IKZF3 IL18BP IL1RAPL1 INHBC INPP4B IYD JAG1 JMJD4 KCTD12 KIAA0825 KIF18B KLHL32 LAMP3 LHX4 LHX9 LIPG LMO2 LONRF3 LRRC31 LRRN1 LRRN3 LUZP2 MANEA MAP3K8 MAPK10 MB21D2 MBNL2 MBOAT4 MCM5 MCTP1 MELTF MFSD2A MID1 MT1G MTFR2 MTMR7 MUC6 MYBL2 MYC MYO1B NANOG NAP1L1 NAP1L5 NAV2 NEU4 NKAIN1 NKAIN3 NKX3-2 NPM3 NPPA NR2F1 NRARP NRG3 NRXN1 NT5DC3 NT5E NTRK2 NUP62CL OAF OAZ3 ODAM OLFML1 OMG OR8D1 OSBPL3 PAK3 PCDHB13 PCDHB14 PCDHB7 PCDHGA1 PCDHGA6 PCDHGB3 PCDHGB7 PDE10A PDE5A PDE7B PEAK1 PEBP4 PHLDA1 PIF1 PIMREG PJVK PKD1L3 PKIA PKNOX2 PLA2G4D PLCH2 PLD1 PLEKHG7 PLEKHH2 PLGRKT PLK1 PLOD2 POGLUT2 PPARG PPM1L PREX1 PRH2 PROCA1 PROX2 PRSS1 PRSS12 PRSS3 PSMB9 PSORS1C1 PYCR3 RAI2 RAPGEF4 RASL11B RCN3 RDH11 RDX RLN1 RLN2 RND3 RNF43 ROPN1L RTN1 RUNX1 RUNX2 S1PR3 SBSPON SCN3A SCN5A SCNN1G SCUBE2 SDK2 SELENOP SEMA3C SERPINI1 SFRP1 SGK2 SHC4 SHOC1 SI SLC15A2 SLC22A3 SLC25A19 SLC29A1 SLC30A4 SLC34A3 SLC44A3 SLC49A3 SLC4A4 SLC4A7 SLC5A1 SLC5A4 SLPI SMPD3 SNTB1 SOX7 SOX8 SPATA17 SPON2 SRGAP3 ST6GALNAC4 STEAP2 STEAP3 STUM SULF2 SUSD2 SYCP3 TACSTD2 TAF4B TAGLN2 TAS2R30 TAS2R50 TERT TFAP4 TGM6 TIAM1 TIMP3 TMC5 TMEM140 TMEM144 TMEM229B TMEM38B TMEM47 TMSB15A TNC TNFAIP2 TNFSF4 TNS3 TOX3 TRIM43 TSSK1B UBE2E3 UGT2B17 UNC5C UPK1A USP17L2 UTRN UTS2 VAV3 WNK3 WNT10B WNT5A XYLT1 ZBTB43 ZMIZ1 ZNF117 ZNF367 ZNF486 ZNF671 ZNF844 ZP1

Column: celldisc201641-s5.xls-Up1_5down0_67P0_05-Unnamed_10
Caption: Click here for additional data file
Genes (353): ABCC4 ABCG2 ACKR2 ACP3 ACR ADAM12 ADAM7 ADAMTS1 ADGRA2 AHNAK AHR AIFM2 AKR1C2 AMOTL1 AMY2B ANGPTL1 ANKRD29 APC2 APLN APOD ARAP2 ARHGAP20 ARHGAP28 ARID5B ASRGL1 ASZ1 ATP10B ATP13A4 ATP1B1 AXDND1 AXIN2 BASP1 BCAM BCHE BHMT2 BICDL1 BIN3 BMP6 BRDT C12orf56 C3orf80 C8B CACNA1G CADPS2 CAP2 CAPN5 CARTPT CATSPER3 CBY3 CCDC3 CCN1 CD200 CD274 CDCA7 CDH18 CDH26 CDK8 CDKN2B CENPP CHST2 CKLF CKMT1A CKMT1B CNGB3 COL10A1 COLEC12 CREB5 CSMD1 CYP3A5 CYREN CYRIA DAB1 DDAH2 DDC DEK DNAI1 DOCK10 DOK3 DOK7 DSEL DUSP9 E2F2 ECE2 EFHC2 EFNB2 EGF EIF1B EPHA6 EPHB1 ERAP2 EVI2A EVI2B FAM111B FAM13A FAM177B FAM3B FANCB FAXDC2 FERMT1 FGL2 FIGN FILIP1L FJX1 FN1 FOLR1 FRY FSD1 FSIP2 FZD4 GADD45G GAL GBP2 GCLC GCNT3 GDPD2 GFRAL GLIPR1L2 GLT1D1 GMNN GPR18 GPR19 GPR21 GREB1 GRIA3 GSG1 GUCY1A2 H2AC13 H2AC14 H2AC16 H2AC21 H2BC6 H3C1 H3C11 H3C12 H3C2 HASPIN HEG1 HERC3 HHEX HK2 HLX HOXA10 HOXD13 HPSE HS3ST1 IGF1R IKZF3 IL18BP IL1RAPL1 INHBC INPP4B IYD JAG1 JMJD4 KCTD12 KIAA0825 KIF18B KLHL32 LAMP3 LHX4 LHX9 LIPG LMO2 LONRF3 LRRC31 LRRN1 LRRN3 LUZP2 MANEA MAP3K8 MAPK10 MB21D2 MBNL2 MBOAT4 MCM5 MCTP1 MELTF MFSD2A MID1 MT1G MTFR2 MTMR7 MUC6 MYBL2 MYC MYO1B NANOG NAP1L1 NAP1L5 NAV2 NEU4 NKAIN1 NKAIN3 NKX3-2 NPM3 NPPA NR2F1 NRARP NRG3 NRXN1 NT5DC3 NT5E NTRK2 NUP62CL OAF OAZ3 ODAM OLFML1 OMG OR8D1 OSBPL3 PAK3 PCDHB13 PCDHB14 PCDHB7 PCDHGA1 PCDHGA6 PCDHGB3 PCDHGB7 PDE10A PDE5A PDE7B PEAK1 PEBP4 PHLDA1 PIF1 PIMREG PJVK PKD1L3 PKIA PKNOX2 PLA2G4D PLCH2 PLD1 PLEKHG7 PLEKHH2 PLGRKT PLK1 PLOD2 POGLUT2 PPARG PPM1L PREX1 PRH2 PROCA1 PROX2 PRSS1 PRSS12 PRSS3 PSMB9 PSORS1C1 PYCR3 RAI2 RAPGEF4 RASL11B RCN3 RDH11 RDX RLN1 RLN2 RND3 RNF43 ROPN1L RTN1 RUNX1 RUNX2 S1PR3 SBSPON SCN3A SCN5A SCNN1G SCUBE2 SDK2 SELENOP SEMA3C SERPINI1 SFRP1 SGK2 SHC4 SHOC1 SI SLC15A2 SLC22A3 SLC25A19 SLC29A1 SLC30A4 SLC34A3 SLC44A3 SLC49A3 SLC4A4 SLC4A7 SLC5A1 SLC5A4 SLPI SMIM10L2B SMPD3 SNTB1 SOX7 SOX8 SPATA17 SPON2 SRGAP3 ST6GALNAC4 STEAP2 STEAP3 STUM SULF2 SUSD2 SYCP3 TACSTD2 TAF4B TAGLN2 TAS2R30 TAS2R50 TERT TFAP4 TGM6 TIAM1 TIMP3 TMC5 TMEM140 TMEM144 TMEM229B TMEM38B TMEM47 TMSB15A TNC TNFAIP2 TNFSF4 TNS3 TOX3 TRIM43 TSSK1B UBE2E3 UGT2B17 UNC5C UPK1A USP17L2 UTRN UTS2 VAV3 WNK3 WNT10B WNT5A XYLT1 ZBTB43 ZMIZ1 ZNF117 ZNF367 ZNF486 ZNF671 ZNF844 ZP1

Column: celldisc201641-s5.xls-Up_1_5P_0_05-ID; celldisc201641-s5.xls-Up_1_5P_0_05-Approved_symbol
Caption: Click here for additional data file
Genes (165): ABCC4 ABCG2 ACR ADAM12 ADAM7 ADGRA2 AMY2B ANKRD29 APC2 APLN ARAP2 ATP10B ATP13A4 BIN3 C3orf80 CADPS2 CARTPT CBY3 CDCA7 CENPP CHST2 CKLF CKMT1A CKMT1B CREB5 DEK DNAI1 DOK3 DUSP9 E2F2 ECE2 EFHC2 EGF EIF1B FAM111B FAM13A FAM177B FANCB FERMT1 FJX1 FOLR1 FSD1 GADD45G GAL GBP2 GCNT3 GDPD2 GLT1D1 GMNN GPR19 H2AC13 H2AC14 H2AC16 H2AC21 H3C1 H3C11 H3C12 H3C2 HASPIN HEG1 HHEX HK2 HLX HOXD13 HPSE IGF1R IKZF3 INHBC JMJD4 KCTD12 KIF18B LAMP3 LMO2 LONRF3 LRRC31 MCM5 MELTF MFSD2A MT1G MTFR2 MYBL2 MYC MYO1B NANOG NAP1L1 NAV2 NKAIN1 NKAIN3 NPM3 NPPA NR2F1 NRARP NT5DC3 NT5E NTRK2 NUP62CL OAF OSBPL3 PAK3 PDE7B PEAK1 PHLDA1 PIF1 PIMREG PJVK PLA2G4D PLEKHG7 PLEKHH2 PLK1 PLOD2 POGLUT2 PPM1L PROCA1 PRSS1 PRSS12 PRSS3 PSMB9 PSORS1C1 PYCR3 RAPGEF4 RASL11B RCN3 RDX RNF43 ROPN1L RUNX1 RUNX2 S1PR3 SCN5A SCNN1G SCUBE2 SFRP1 SGK2 SLC25A19 SLC29A1 SLC34A3 SLC49A3 SLC4A7 SLC5A1 SLPI SMPD3 SNTB1 SOX7 SOX8 SPATA17 ST6GALNAC4 STEAP3 TAF4B TAGLN2 TERT TFAP4 TIAM1 TIMP3 TMC5 TMSB15A TNFAIP2 TNS3 TOX3 UTS2 VAV3 WNT10B WNT5A ZNF367 ZNF486 ZP1

Column: celldisc201641-s5.xls-Up_1_5P_0_05-HGNC_ID
Caption: Click here for additional data file
Genes (166): ABCC4 ABCG2 ACR ADAM12 ADAM7 ADGRA2 AMY2B ANKRD29 APC2 APLN ARAP2 ATP10B ATP13A4 BIN3 C3orf80 CADPS2 CARTPT CBY3 CDCA7 CENPP CHST2 CKLF CKMT1A CKMT1B CREB5 DEK DNAI1 DOK3 DUSP9 E2F2 ECE2 EFHC2 EGF EIF1B FAM111B FAM13A FAM177B FANCB FERMT1 FJX1 FOLR1 FSD1 GADD45G GAL GBP2 GCNT3 GDPD2 GLT1D1 GMNN GPR19 H2AC13 H2AC14 H2AC16 H2AC21 H2BC6 H3C1 H3C11 H3C12 H3C2 HASPIN HEG1 HHEX HK2 HLX HOXD13 HPSE IGF1R IKZF3 INHBC JMJD4 KCTD12 KIF18B LAMP3 LMO2 LONRF3 LRRC31 MCM5 MELTF MFSD2A MT1G MTFR2 MYBL2 MYC MYO1B NANOG NAP1L1 NAV2 NKAIN1 NKAIN3 NPM3 NPPA NR2F1 NRARP NT5DC3 NT5E NTRK2 NUP62CL OAF OSBPL3 PAK3 PDE7B PEAK1 PHLDA1 PIF1 PIMREG PJVK PLA2G4D PLEKHG7 PLEKHH2 PLK1 PLOD2 POGLUT2 PPM1L PROCA1 PRSS1 PRSS12 PRSS3 PSMB9 PSORS1C1 PYCR3 RAPGEF4 RASL11B RCN3 RDX RNF43 ROPN1L RUNX1 RUNX2 S1PR3 SCN5A SCNN1G SCUBE2 SFRP1 SGK2 SLC25A19 SLC29A1 SLC34A3 SLC49A3 SLC4A7 SLC5A1 SLPI SMPD3 SNTB1 SOX7 SOX8 SPATA17 ST6GALNAC4 STEAP3 TAF4B TAGLN2 TERT TFAP4 TIAM1 TIMP3 TMC5 TMSB15A TNFAIP2 TNS3 TOX3 UTS2 VAV3 WNT10B WNT5A ZNF367 ZNF486 ZP1

Column: celldisc201641-s5.xls-Down_0_67P_0_05-ID
Caption: Click here for additional data file
Genes (185): ACP3 ADAMTS1 AHNAK AHR AIFM2 AKR1C2 AMOTL1 ANGPTL1 APOD ARHGAP20 ARHGAP28 ARID5B ASRGL1 ASZ1 ATP1B1 AXDND1 AXIN2 BASP1 BCAM BCHE BHMT2 BICDL1 BMP6 BRDT C12orf56 C8B CACNA1G CAP2 CAPN5 CATSPER3 CCDC3 CCN1 CD200 CD274 CDH18 CDH26 CDK8 CDKN2B CNGB3 COL10A1 COLEC12 CSMD1 CYP3A5 CYREN CYRIA DAB1 DDAH2 DDC DOCK10 DOK7 DSEL EFNB2 EPHA6 EPHB1 ERAP2 EVI2A EVI2B FAM3B FAXDC2 FGL2 FIGN FILIP1L FN1 FRY FSIP2 FZD4 GCLC GFRAL GLIPR1L2 GPR18 GPR21 GREB1 GRIA3 GSG1 GUCY1A2 HERC3 HOXA10 HS3ST1 IL18BP IL1RAPL1 INPP4B IYD JAG1 KIAA0825 KLHL32 LHX4 LHX9 LIPG LRRN1 LRRN3 LUZP2 MANEA MAP3K8 MAPK10 MB21D2 MBNL2 MBOAT4 MCTP1 MID1 MTMR7 MUC6 NAP1L5 NEU4 NKX3-2 NRG3 NRXN1 OAZ3 ODAM OLFML1 OMG OR8D1 PCDHB13 PCDHB14 PCDHB7 PCDHGA1 PCDHGA6 PCDHGB3 PCDHGB7 PDE10A PDE5A PEBP4 PKD1L3 PKIA PKNOX2 PLCH2 PLD1 PLGRKT PPARG PREX1 PRH2 PROX2 RAI2 RDH11 RLN1 RLN2 RND3 RTN1 SBSPON SCN3A SDK2 SELENOP SEMA3C SERPINI1 SHC4 SHOC1 SI SLC15A2 SLC22A3 SLC30A4 SLC44A3 SLC4A4 SLC5A4 SPON2 SRGAP3 STEAP2 STUM SULF2 SUSD2 SYCP3 TACSTD2 TAS2R30 TAS2R50 TGM6 TMEM140 TMEM144 TMEM229B TMEM38B TMEM47 TNC TNFSF4 TRIM43 TSSK1B UBE2E3 UGT2B17 UNC5C UPK1A USP17L2 UTRN WNK3 XYLT1 ZBTB43 ZMIZ1 ZNF117 ZNF671 ZNF844

Column: celldisc201641-s5.xls-Down_0_67P_0_05-Approved_symbol
Caption: Click here for additional data file
Genes (186): ACKR2 ACP3 ADAMTS1 AHNAK AHR AIFM2 AKR1C2 AMOTL1 ANGPTL1 APOD ARHGAP20 ARHGAP28 ARID5B ASRGL1 ASZ1 ATP1B1 AXDND1 AXIN2 BASP1 BCAM BCHE BHMT2 BICDL1 BMP6 BRDT C12orf56 C8B CACNA1G CAP2 CAPN5 CATSPER3 CCDC3 CCN1 CD200 CD274 CDH18 CDH26 CDK8 CDKN2B CNGB3 COL10A1 COLEC12 CSMD1 CYP3A5 CYREN CYRIA DAB1 DDAH2 DDC DOCK10 DOK7 DSEL EFNB2 EPHA6 EPHB1 ERAP2 EVI2A EVI2B FAM3B FAXDC2 FGL2 FIGN FILIP1L FN1 FRY FSIP2 FZD4 GCLC GFRAL GLIPR1L2 GPR18 GPR21 GREB1 GRIA3 GSG1 GUCY1A2 HERC3 HOXA10 HS3ST1 IL18BP IL1RAPL1 INPP4B IYD JAG1 KIAA0825 KLHL32 LHX4 LHX9 LIPG LRRN1 LRRN3 LUZP2 MANEA MAP3K8 MAPK10 MB21D2 MBNL2 MBOAT4 MCTP1 MID1 MTMR7 MUC6 NAP1L5 NEU4 NKX3-2 NRG3 NRXN1 OAZ3 ODAM OLFML1 OMG OR8D1 PCDHB13 PCDHB14 PCDHB7 PCDHGA1 PCDHGA6 PCDHGB3 PCDHGB7 PDE10A PDE5A PEBP4 PKD1L3 PKIA PKNOX2 PLCH2 PLD1 PLGRKT PPARG PREX1 PRH2 PROX2 RAI2 RDH11 RLN1 RLN2 RND3 RTN1 SBSPON SCN3A SDK2 SELENOP SEMA3C SERPINI1 SHC4 SHOC1 SI SLC15A2 SLC22A3 SLC30A4 SLC44A3 SLC4A4 SLC5A4 SPON2 SRGAP3 STEAP2 STUM SULF2 SUSD2 SYCP3 TACSTD2 TAS2R30 TAS2R50 TGM6 TMEM140 TMEM144 TMEM229B TMEM38B TMEM47 TNC TNFSF4 TRIM43 TSSK1B UBE2E3 UGT2B17 UNC5C UPK1A USP17L2 UTRN WNK3 XYLT1 ZBTB43 ZMIZ1 ZNF117 ZNF671 ZNF844

Column: celldisc201641-s5.xls-Down_0_67P_0_05-HGNC_ID
Caption: Click here for additional data file
Genes (187): ACKR2 ACP3 ADAMTS1 AHNAK AHR AIFM2 AKR1C2 AMOTL1 ANGPTL1 APOD ARHGAP20 ARHGAP28 ARID5B ASRGL1 ASZ1 ATP1B1 AXDND1 AXIN2 BASP1 BCAM BCHE BHMT2 BICDL1 BMP6 BRDT C12orf56 C8B CACNA1G CAP2 CAPN5 CATSPER3 CCDC3 CCN1 CD200 CD274 CDH18 CDH26 CDK8 CDKN2B CNGB3 COL10A1 COLEC12 CSMD1 CYP3A5 CYREN CYRIA DAB1 DDAH2 DDC DOCK10 DOK7 DSEL EFNB2 EPHA6 EPHB1 ERAP2 EVI2A EVI2B FAM3B FAXDC2 FGL2 FIGN FILIP1L FN1 FRY FSIP2 FZD4 GCLC GFRAL GLIPR1L2 GPR18 GPR21 GREB1 GRIA3 GSG1 GUCY1A2 HERC3 HOXA10 HS3ST1 IL18BP IL1RAPL1 INPP4B IYD JAG1 KIAA0825 KLHL32 LHX4 LHX9 LIPG LRRN1 LRRN3 LUZP2 MANEA MAP3K8 MAPK10 MB21D2 MBNL2 MBOAT4 MCTP1 MID1 MTMR7 MUC6 NAP1L5 NEU4 NKX3-2 NRG3 NRXN1 OAZ3 ODAM OLFML1 OMG OR8D1 PCDHB13 PCDHB14 PCDHB7 PCDHGA1 PCDHGA6 PCDHGB3 PCDHGB7 PDE10A PDE5A PEBP4 PKD1L3 PKIA PKNOX2 PLCH2 PLD1 PLGRKT PPARG PREX1 PRH2 PROX2 RAI2 RDH11 RLN1 RLN2 RND3 RTN1 SBSPON SCN3A SDK2 SELENOP SEMA3C SERPINI1 SHC4 SHOC1 SI SLC15A2 SLC22A3 SLC30A4 SLC44A3 SLC4A4 SLC5A4 SMIM10L2B SPON2 SRGAP3 STEAP2 STUM SULF2 SUSD2 SYCP3 TACSTD2 TAS2R30 TAS2R50 TGM6 TMEM140 TMEM144 TMEM229B TMEM38B TMEM47 TNC TNFSF4 TRIM43 TSSK1B UBE2E3 UGT2B17 UNC5C UPK1A USP17L2 UTRN WNK3 XYLT1 ZBTB43 ZMIZ1 ZNF117 ZNF671 ZNF844
